Source: Rummagene, which extracts columns of genes from supplementary tables. Genes are given as human symbols even where the study used another organism, and not in the table's order.

Genes (2036): AAMDC, AATF, ABCA10, ABCA5, ABCA6, ABCC3, ABHD11, ABHD12, ABHD16B, ABHD2, ABI3, ABL2, ABRACL, ACAA1, ACACA, ACAD11, ACBD7, ACLY, ACOX3, ACP5, ACR, ACRV1, ACSF2, ACSM3, ACSM5, ACSS1, ACTG1, ACTL6A, ACTR5, ACTR6, ACVR2B, ADA, ADAM11, ADAM15, ADAM33, ADAMTS12, ADAMTS15, ADAMTS6, ADAMTS8, ADAR, ADCY10, ADCY5, ADCY6, ADCY9, ADGB, ADGRG1, ADGRG3, ADGRL1, ADGRL4, ADNP, ADORA1, ADORA2B, ADPRH, AFG3L2, AFM, AFMID, AFP, AGL, AGTR1, AGXT2, AHSG, AIDA, AK6, AKAP4, ALDH3A1, ALDOA, ALDOC, ALX3, AMDHD1, AMFR, AMN1, ANGEL2, ANGPT4, ANKRD13B, ANKRD13C, ANKRD16, ANKRD29, ANKRD33, ANKRD34A, ANKRD45, ANKRD54, ANKRD6, ANKRD65, ANKS3, ANO4, ANP32E, AOC2, AP1G1, AP1M2, APBB2, APCDD1, APEH, APH1A, APLP2, APMAP, APOBEC4, APOE, AQP2, AQP5, AQP6, ARHGAP17, ARHGAP23, ARHGAP35, ARHGDIB, ARHGEF11, ARHGEF26, ARHGEF3, ARL15, ARL16, ARL2, ARL2BP, ARL5B, ARL5C, ARL6IP5, ARMC8, ARNT, ART3, ASB18, ASPHD1, ASXL1, ATAD5, ATF6, ATG16L1, ATP13A5, ATP1B4, ATP2A3, ATP2B2, ATP2C2, ATP6AP1, ATP6V0B, ATP6V0D1, ATP6V1A, ATP8A1, ATP8B2, ATPAF2, ATRIP, ATXN2L, ATXN3, ATXN7, ATXN7L2, AURKAIP1, AVPR1A, AXDND1, AXIN1, B3GALNT1, B4GALNT1, B4GALNT2, B4GALNT3, B4GALT2, B4GALT5, B4GAT1, BAIAP2L1, BAIAP2L2, BANF1, BANK1, BANP, BARHL2, BATF2, BAX, BAZ1B, BBS2, BCAM, BCHE, BCKDHB, BCL3, BCL7B, BCL7C, BCLAF1, BDP1, BEND3, BEST2, BHLHE40, BICD1, BID, BIN2, BLCAP, BLVRB, BMP7, BMPR1B, BPIFB1, BPIFB3, BPIFB4, BPIFB6, BPNT1, BRDT, BRI3, BRIX1, BROX, BSN, BTBD17, C1GALT1C1, C1QBP, C1QL1, C1QTNF1, C2CD2, C6, C7, CA14, CA7, CABLES2, CABP2, CABP5, CACNA1D, CACNA1I, CACNB1, CACNB3, CACNG2, CACNG3, CALCOCO2, CALR, CAMK1, CAMSAP3, CANT1, CAP1, CAPN1, CAPN15, CAPNS1, CAPRIN2, CARD10, CARD6, CARHSP1, CASP6, CASP8AP2, CASR, CATSPER1, CATSPERG, CAV3, CBFA2T3, CBFB, CBLC, CBX5, CCBE1, CCDC13, CCDC137, CCDC159, CCDC190, CCDC40, CCDC51, CCDC57, CCDC7, CCDC77, CCDC80, CCDC83, CCDC85C, CCDC87, CCER2, CCL17, CCL22, CCM2L, CCN2, CCN6, CCND2, CCNG2, CCNL2, CCNQ, CCR5, CCRL2, CCT3, CCT6B, CD19, CD22, CD247, CD248, CD4, CD5, CD6, CD80, CD84, CDC14A, CDC20B, CDC25B, CDC27, CDC40, CDC42BPA, CDC6, CDCA3, CDH16, CDH3, CDIP1, CDK12, CDK2, CDK2AP2, CDKN2C, CDRT4, CEACAM16, CELA1, CELSR2, CELSR3, CENPB, CENPH, CENPI, CENPK, CENPN, CENPT, CENPV, CEP19, CEP20, CEP70, CES2, CES3, CES4A, CES5A, CFAP20, CFAP263, CFAP44, CFI, CGN, CHAMP1, CHD1L, CHDH, CHI3L2, CHML, CHMP1A, CHMP4B, CHRNA3, CHRNA5, CHRNB1, CHRNB4, CHST8, CIAO2B, CIB2, CIBAR2, CIDEA, CIDEC, CIMAP1A, CIMAP1C, CIP2A, CITED2, CKM, CLASRP, CLCA1, CLCA4, CLCN2, CLCN5, CLDN1, CLDN14, CLDN15, CLDN16, CLDN18, CLDN19, CLDN2, CLEC17A, CLEC1A, CLEC1B, CLEC3A, CLEC7A, CLEC9A, CLK2, CLOCK, CLSTN2, CLTC, CMC2, CMTM6, CMTM7, CNDP1, CNDP2, CNGB1, CNOT1, CNP, CNTN4, CNTNAP1, CNTROB, COASY, COCH, COG7, COL24A1, COL2A1, COL8A2, COL9A2, COMMD2, COPZ1, COQ7, COQ8A, COQ8B, CORIN, CORO6, CPA3, CPB1, CPE, CPNE9, CPSF7, CPT1A, CRABP2, CRACR2A, CRADD, CRB1, CREBL2, CREG1, CRK, CRLS1, CSF3, CSF3R, CSNK2A2, CSPG4, CSRNP2, CST11, CST6, CTCFL, CTH, CTPS1, CTSA, CTSF, CTSK, CTSW, CTTNBP2NL, CTU2, CWC25, CX3CL1, CXCL11, CYTH3, CYYR1, DAB1, DAG1, DAPP1, DARS2, DAZAP2, DBR1, DCAF6, DCAKD, DCK, DCLK3, DCLRE1B, DCN, DCTN2, DDO, DDRGK1, DDX11, DDX20, DDX23, DDX4, DDX42, DDX47, DDX5, DDX52, DEDD2, DENND1B, DEPDC1B, DESI1, DFFA, DGKA, DGKG, DHRS11, DHRS7C, DHX34, DIDO1, DIO1, DIP2B, DISP1, DLEC1, DLG1, DLGAP3, DLGAP4, DLX3, DLX4, DMP1, DNAAF1, DNAI2, DNAI4, DNAI7, DNAJC21, DNAJC7, DNAL4, DNALI1, DNASE1L2, DNASE2, DNM2, DOCK3, DOCK6, DOCK7, DONSON, DPEP2, DPH1, DPP3, DR1, DRC3, DRC7, DRD3, DRD5, DRG2, DRP2, DSC1, DSCAM, DSG1, DSG2, DSN1, DSPP, DUSP12, DUSP16, DVL1, DVL3, DYNC1LI1, DYNLL2, DYRK1A, E2F7, EARS2, EED, EFCAB6, EFEMP2, EFHB, EFNA4, EFNB3, EHHADH, EIF1AD, EIF2B5, EIF3D, EIF4B, EIF4H, EIF6, ELAVL3, ELMO3, ELOF1, ELOVL4, ELP6, EMILIN2, EMP3, ENAM, ENDOU, ENKD1, ENPP1, ENPP3, ENPP7, ENSA, ENTPD3, EOGT, EPG5, EPHB4, EPM2AIP1, EPN2, EPOR, EPRS1, EPS15, ERMARD, ESF1, ESR1, ESRRG, ESYT3, ETFBKMT, ETHE1, ETV2, ETV5, EVC2, EVPL, EXO1, EXOG, EXOSC7, EXOSC9, EZH1, F9, FA2H, FAABTP, FADS1, FADS6, FAF1, FAIM2, FAM162A, FAM174B, FAM177B, FAM217B, FAM222B, FAM227A, FAM234B, FAM78B, FAN1, FANCF, FANCI, FARSA, FBLN5, FBXL2, FBXO15, FBXO24, FBXO28, FBXO39, FBXO4, FCAMR, FCHO2, FDXR, FECH, FEN1, FERMT1, FES, FETUB, FFAR1, FGD6, FGF12, FGF21, FGFR1OP2, FHAD1, FHL3, FHOD3, FIBP, FIS1, FITM2, FKBP4, FLAD1, FMO4, FN3KRP, FNDC11, FNDC3B, FNDC7, FNDC8, FOXA1, FOXJ3, FOXM1, FOXS1, FRAS1, FRMD5, FRRS1, FTCD, FTO, FURIN, FXYD5, FYN, G0S2, G6PC3, GABARAP, GAD2, GADD45A, GAL, GAL3ST3, GAL3ST4, GALR2, GAPDH, GAR1, GAS2L3, GAS7, GBX2, GC, GDAP1L1, GDE1, GDF11, GDI1, GDI2, GDPD1, GEMIN2, GEMIN7, GET3, GGA1, GGA2, GHSR, GID4, GINM1, GIT1, GJA10, GJC1, GJD4, GK2, GLIPR1L2, GLMP, GLP2R, GLYR1, GMNC, GNAO1, GNAT1, GNB3, GNB4, GNG12, GNG13, GNG5, GNGT2, GNRHR, GOLGA4, GOLGB1, GOLT1B, GPA33, GPATCH1, GPC2, GPHA2, GPLD1, GPR137, GPR162, GPR171, GPR31, GPR84, GPR87, GPS1, GRAMD1C, GRB7, GRID2IP, GRIN2C, GRIP1, GRK7, GRM7, GRN, GRPEL1, GRSF1, GSG1L2, GSS, GTF2E1, GTF2H5, GTF3C1, GTPBP1, GTSF1, GTSF1L, GUCY2D, GYG1, HACD1, HAGH, HAGHL, HAL, HAMP, HAUS1, HCFC1R1, HCK, HCN3, HCST, HDAC5, HDAC7, HDDC3, HDGF, HEATR9, HEBP1, HECA, HELQ, HELZ, HEMK2, HGD, HHATL, HHLA2, HID1, HINT3, HIPK1, HIVEP3, HJURP, HMG20A, HMGCS1, HMGN3, HMOX1, HMOX2, HNF1B, HNF4A, HOOK2, HOXC9, HPCAL4, HPDL, HPGDS, HPN, HRH3, HSD11B2, HSD17B7, HSD3B7, HSDL1, HSF5, HSPB1, HSPB9, HSPBAP1, HTATIP2, HYAL3, HYDIN, IARS2, IBSP, ID1, IDH3A, IDH3B, IFNGR1, IFT20, IFT25, IFT27, IGF2R, IGFALS, IGHMBP2, IGSF8, IKZF3, IL10, IL17RD, IL17RE, IL19, IL1RAP, IL20, IL20RA, IL21R, IL22, IL22RA2, IL24, IL2RA, IL31RA, IL4I1, IL4R, IL5RA, IL6R, ILDR2, ILF3, INHBC, INHBE, INSRR, INTS3, INTS4, IP6K2, IPO8, IQCB1, IQGAP1, IRAK4, IRF3, ISG20L2, ISLR, ISLR2, ITGA10, ITGA3, ITGA5, ITGA9, ITGAX, ITGB7, ITPK1, ITPKC, IVNS1ABP, JAGN1, JCHAIN, JPH3, JUNB, KANK2, KANSL1, KARS1, KAT2A, KAT5, KATNA1, KATNB1, KATNIP, KAZN, KCNAB1, KCND3, KCNH4, KCNJ10, KCNJ8, KCNJ9, KCNK2, KCNK4, KCNK7, KCNN3, KCTD1, KCTD13, KCTD15, KCTD19, KCTD6, KDELR1, KDELR2, KEAP1, KIAA0513, KIAA0753, KIAA2013, KIF19, KIF3B, KIF5A, KIF7, KIFC3, KIN, KIRREL3, KITLG, KLC2, KLC3, KLHDC9, KLHL10, KLHL11, KLHL21, KLHL24, KLHL36, KLHL40, KLHL5, KLHL6, KLK14, KLK5, KLK6, KLK7, KLK8, KPNA1, KPNB1, KPTN, KRABD2, KRT20, KRT23, KRT26, KRT27, KRT3, KRT36, KYAT3, LAG3, LAMA3, LAMB3, LAMC1, LAMC2, LANCL2, LARS2, LAT2, LATS1, LBHD1, LCMT1, LDHD, LDLRAD1, LENEP, LETMD1, LGALS1, LGALS3BP, LGI2, LHX1, LIG1, LIMD1, LIN54, LIN7A, LIN7B, LINGO1, LLGL2, LMCD1, LMF1, LMLN, LOXL1, LPAR3, LRCH4, LRFN3, LRP1, LRRC31, LRRC34, LRRC42, LRRC66, LRRC71, LRRIQ1, LRRIQ4, LRRN4, LSM12, LSM14A, LSM3, LSS, LTA4H, LTBP4, LTBR, LTF, LURAP1, LYL1, LYPD5, LYRM2, LYZL4, LZTFL1, LZTS3, MAEL, MAFF, MAFG, MAG, MAGI3, MAGOHB, MAJIN, MAN2A2, MAN2C1, MANF, MAP1B, MAP1LC3A, MAP1LC3C, MAP2K3, MAP2K6, MAP3K11, MAP3K12, MAP3K13, MAP4K1, MAP7D1, MAPK12, MAPKAPK2, MARCHF10, MARCHF6, MAS1, MASP2, MAST1, MATCAP1, MB, MBD4, MC2R, MC3R, MC5R, MCIDAS, MCM3AP, MCM5, MCM8, MCM9, MCOLN2, MCRIP1, MCRIP2, MCRS1, MCTS1, MDN1, ME3, MEAF6, MED21, MED24, MED8, MED9, MEGF8, MEIS3, MEOX1, MEPE, METTL13, METTL14, METTL18, METTL24, METTL26, MFAP1, MFGE8, MFN1, MFN2, MFNG, MFSD2A, MGLL, MIA3, MICAL3, MIEF2, MIEN1, MIGA1, MIIP, MIMS2, MINAR1, MIPOL1, MIS18A, MIS18BP1, MKKS, MKNK1, MKRN2, MKRN2OS, MLST8, MLX, MMP15, MMP19, MMP25, MMP9, MOB1B, MOB3C, MOK, MOSPD3, MOXD1, MPC2, MPG, MPPED1, MPZ, MRAS, MRC1, MRM1, MRM3, MROH2B, MRPL1, MRPL11, MRPL20, MRPL21, MRPL28, MRPL38, MRPL39, MRPL47, MRPL9, MRPS15, MRTFA, MSMO1, MST1R, MTCL2, MTERF2, MTG2, MTMR10, MTMR14, MTMR4, MTNR1B, MUC1, MUS81, MUTYH, MX1, MXRA8, MYBL2, MYBPC1, MYBPH, MYBPHL, MYCBPAP, MYH15, MYH7B, MYL3, MYL4, MYLK2, MYO15B, MYO1A, MYO3A, MYOG, NAA60, NAE1, NAGA, NAGPA, NAPA, NAPG, NARS1, NAT9, NATD1, NBR1, NCF4, NCKAP1L, NCKIPSD, NCOA5, NDC1, NDNF, NDUFB10, NDUFB5, NDUFS2, NDUFS4, NECTIN2, NEIL1, NEK11, NEK4, NELFCD, NEMP1, NES, NFATC2IP, NFATC3, NFKB1, NFKBIB, NFKBID, NFKBIZ, NGFR, NHERF1, NIM1K, NINJ2, NIPAL1, NKIRAS2, NKPD1, NKTR, NKX2-5, NLRP1, NMB, NMD3, NME6, NME9, NMNAT2, NMT2, NOB1, NOC2L, NOL4L, NOL9, NOXO1, NPAS1, NPAS4, NPC1, NPEPPS, NPHS2, NPTX2, NPTXR, NR2C1, NR4A1, NRARP, NRAS, NRSN2, NSL1, NSUN7, NT5E, NTF3, NTN4, NTRK1, NTS, NTSR1, NUAK2, NUBP1, NUCKS1, NUDT21, NUMBL, NUP155, NUP43, NUP54, NUP62, NUP85, NUPR2, NXF1, ODAD3, ODAD4, ODF4, OGFOD1, OLFML3, OLIG3, OLR1, OPRL1, OS9, OSCP1, OSER1, OSTM1, OTOP1, OTOP2, OTOP3, OVOL3, OXLD1, OXNAD1, OXTR, P2RX1, P2RY14, P3H1, P3H2, P3H3, P4HB, PABPN1L, PACC1, PACS1, PACSIN2, PAF1, PAK5, PARP1, PARP11, PARVB, PARVG, PATJ, PCED1A, PCED1B, PCGF2, PCK1, PCNX3, PCOLCE, PCP2, PCP4, PCSK6, PCYT2, PDCL2, PDE12, PDE6G, PDE6H, PDE8A, PDILT, PDK2, PDLIM5, PDP2, PDSS2, PDXP, PDYN, PDZD2, PDZRN4, PEAK1, PEAR1, PELI3, PER3, PET117, PEX10, PEX11A, PEX11B, PEX12, PEX26, PEX7, PFKFB1, PFKM, PGAP6, PGM3, PHACTR2, PHACTR3, PHF20, PHF5A, PHF7, PHLDB2, PHOSPHO1, PHRF1, PIANP, PICALM, PIEZO2, PIGS, PIGU, PIH1D1, PIK3C2G, PIP4K2B, PIP5K1A, PIPOX, PITPNC1, PITPNM1, PKD2, PKIG, PKNOX2, PLA1A, PLA2G12A, PLA2G4A, PLA2G6, PLAUR, PLCH2, PLEKHA4, PLEKHG2, PLEKHG4, PLEKHG5, PLEKHO1, PLIN1, PLLP, PLOD1, PLOD3, PLP1, PLPPR2, PLS1, PLXNB1, PM20D1, PMEL, PML, PMM1, PMM2, PNN, PNPLA6, PNPO, POGLUT1, POGZ, POLDIP2, POLG2, POLR2C, POLR2H, POLR3B, POPDC2, POU2F1, POU2F2, POU6F1, PPARG, PPCS, PPIE, PPIL4, PPL, PPM1H, PPM1N, PPP1R15A, PPP1R16B, PPP1R27, PPP1R37, PPP1R3D, PPP2R3A, PPP2R3C, PPP2R5A, PPP4C, PPP4R1, PPP6R1, PPT1, PPWD1, PRCC, PRCP, PRDM10, PRDM5, PRDX2, PRELID3A, PRELID3B, PRKCB, PRKCD, PRKCI, PRKCSH, PRKRIP1, PRLH, PRLR, PRMT7, PRMT8, PRND, PROCA1, PRPF3, PRPF38A, PRPF38B, PRPSAP1, PRR15L, PRRC2C, PRX, PSCA, PSMA4, PSMA5, PSMA7, PSMB2, PSMB3, PSMB4, PSMD11, PSMD4, PSMD8, PSME3IP1, PSMG2, PSRC1, PSTPIP1, PTGER4, PTK6, PTOV1, PVALB, PYCR1, PYGM, PYM1, QRICH1, QRICH2, QSOX1, QTGAL, QTRT1, QTRT2, R3HDM2, R3HDML, RAB11FIP3, RAB13, RAB17, RAB22A, RAB29, RAB31, RAB32, RAB34, RAB37, RAB3D, RAB5A, RAB5B, RAB5C, RAB6B, RAB7B, RAB9B, RABEP1, RABEP2, RABL3, RAD1, RAD18, RAD21L1, RAD23A, RAD51AP1, RAD51D, RAD54L, RAD54L2, RAI14, RALBP1, RALGPS2, RAMAC, RAMP2, RANBP17, RAPGEF3, RARA, RARG, RARS2, RASD2, RASGRP4, RASSF7, RBBP9, RBM15, RBM17, RBM5, RBP2, RBP5, RC3H1, RCCD1, RCN2, RCOR3, RCVRN, RECQL, RELA, REN, REPS1, RERG, RESF1, RFNG, RFTN1, RFX4, RFX5, RGL1, RGL3, RGS1, RGS16, RGS17, RGS18, RGS21, RGS4, RGS7, RGS8, RHBDD2, RHBDF1, RHBG, RHNO1, RHPN2, RIBC2, RIIAD1, RIMKLA, RIMS4, RINL, RIPPLY3, RLBP1, RMND1, RNASEH2A, RNF114, RNF125, RNF157, RNF213, RNF217, ROBO3, ROBO4, ROS1, RPA1, RPAP3, RPP38, RPRD1A, RPRD1B, RPRD2, RPS19BP1, RPS21, RPS6KA4, RPTOR, RPUSD3, RRAD, RSAD1, RSF1, RSPH1, RSPH4A, RSPO4, RSPRY1, RTBDN, RTN4RL1, RTP3, RUFY3, RUNDC3A, RWDD2A, RXFP3, RYK, RYR1, S100A2, S100A3, S100A4, S100B, SAC3D1, SACK1C, SACK1D, SACK1E, SACM1L, SAE1, SAMD4B, SAP30BP, SARM1, SART1, SAT2, SBSN, SCAF11, SCAMP3, SCIMP, SCLY, SCMH1, SCML4, SCN1B, SCN5A, SCNN1A, SCNN1D, SCPEP1, SCRIB, SCUBE1, SDC4, SDHC, SEBOX, SEC11A, SEC14L5, SEC22C, SEC23A, SEC23B, SEC24D, SEC63, SELE, SELENBP1, SELL, SEMA3F, SEMA3G, SEMA5B, SEMA6C, SENP1, SENP6, SEPSECS, SEPTIN1, SERAC1, SERBP1, SERPINF1, SERTAD1, SERTAD3, SETD1A, SETD2, SETD6, SETDB1, SEZ6L2, SF1, SF3A3, SF3B2, SFT2D2, SGCB, SGK1, SGTB, SH2D2A, SH2D7, SH3BP1, SHANK2, SHANK3, SHE, SHISA5, SHISAL1, SHKBP1, SHMT1, SIDT1, SIGLEC15, SIPA1, SIRAL1, SIRT2, SIRT7, SKA1, SKAP1, SKIL, SLAMF1, SLAMF8, SLC12A5, SLC12A9, SLC13A5, SLC15A3, SLC15A5, SLC16A3, SLC16A4, SLC16A5, SLC25A39, SLC26A6, SLC26A9, SLC27A3, SLC29A2, SLC2A10, SLC2A12, SLC2A9, SLC32A1, SLC35A5, SLC35D3, SLC37A1, SLC37A2, SLC38A12, SLC38A3, SLC38A9, SLC39A12, SLC39A6, SLC39A8, SLC41A1, SLC44A2, SLC45A3, SLC46A1, SLC47A2, SLC48A1, SLC49A4, SLC4A1, SLC4A4, SLC5A11, SLC5A2, SLC6A20, SLC6A6, SLC8A2, SLC9A5, SLC9A8, SLC9B2, SLC9C2, SLCO1A2, SLCO2A1, SLCO4A1, SLFNL1, SLX4, SLX9, SMAGP, SMAP2, SMARCAD1, SMARCC2, SMARCD2, SMARCE1, SMC1B, SMCHD1, SMIM14, SMOX, SMPD2, SMTNL2, SMYD4, SNIP1, SNRPA1, SNTB2, SNX15, SNX21, SNX33, SOAT1, SOBP, SOCS7, SORT1, SOX14, SOX8, SP1, SP2, SPAG17, SPATA1, SPATA18, SPATA2, SPATC1L, SPEF1, SPEF2, SPHK1, SPICE1, SPINK8, SPNS1, SPP1, SPRYD3, SPTBN4, SPTY2D1, SRC, SRCIN1, SREBF2, SRGAP3, SRM, SRMS, SRP68, SRSF1, SS18L1, SS18L2, SSC4D, SSH3, SSR2, SST, SSTR5, SSUH2, ST14, ST3GAL2, ST7L, STAM, STARD5, STAU1, STC2, STIL, STIM2, STK10, STK25, STK26, STK35, STK4, STOML1, STRIP1, STRN3, STX1B, STX4, STX5, STX6, STXBP3, STXBP5, SULT2B1, SUN2, SUPT6H, SUSD4, SUSD5, SWSAP1, SWT1, SYCE2, SYCP1, SYCP2, SYNE1, SYNE3, SYNGR4, SYNRG, SYPL2, SYT6, SYTL3, SZT2, TAF13, TAF1C, TAF6, TAF6L, TAF7L, TAFA1, TAFA4, TARS1, TAS1R1, TASOR, TASP1, TATDN3, TBC1D1, TBC1D16, TBCD, TBKBP1, TBL2, TBX2, TBX21, TBX4, TBX6, TCF25, TCF4, TCIRG1, TDRD5, TDRP, TEC, TEF, TEKT1, TEKT5, TESMIN, TEX264, TFAP2E, TFCP2, TFF1, TFF2, TFPT, TGFB2, TGM2, TGM3, TGM5, TGM6, TGM7, THAP8, THBS3, THOC7, THRAP3, THUMPD3, TIGAR, TIMELESS, TIMMDC1, TIPE2, TIRAP, TLDC2, TLR1, TLR5, TLX3, TM4SF1, TM4SF18, TM4SF4, TM4SF5, TM7SF2, TM7SF3, TM9SF4, TMC3, TMC5, TMC6, TMC7, TMC8, TMCC2, TMCO1, TMEM106C, TMEM109, TMEM117, TMEM130, TMEM132A, TMEM141, TMEM143, TMEM151A, TMEM156, TMEM160, TMEM165, TMEM167B, TMEM184B, TMEM186, TMEM200A, TMEM205, TMEM207, TMEM218, TMEM219, TMEM236, TMEM239, TMEM35A, TMEM39A, TMEM41A, TMEM42, TMEM44, TMEM50B, TMEM51, TMEM59, TMEM63A, TMEM86A, TMEM92, TMEM95, TMF1, TMOD4, TMPRSS2, TMPRSS3, TMPRSS6, TNFAIP1, TNFAIP3, TNFRSF12A, TNFRSF25, TNFRSF9, TNFSF10, TNIK, TNK1, TNN, TNPO1, TNRC18, TNRC6C, TNS2, TOB2, TOM1, TOMM40, TOMM40L, TOMM70, TOR3A, TP53, TP53I13, TP53RK, TP63, TP73, TRAF4, TRAF5, TRANK1, TRAPPC13, TRAPPC2L, TRAPPC3, TRAPPC6B, TRAPPC8, TRARG1, TREX1, TRIB3, TRIM23, TRIM33, TRIM42, TRIM45, TRIM46, TRIO, TRIP11, TRMT1, TRMT2B, TROAP, TRPM1, TRPM4, TRPV1, TRPV3, TRRAP, TSACC, TSC22D4, TSEN2, TSEN54, TSHZ3, TSLIG3C, TSNAXIP1, TSPAN10, TSPAN11, TSPAN3, TSPAN9, TSPEAR, TTC22, TTC23L, TTC24, TTF2, TTI1, TTK, TTLL1, TTLL10, TTLL12, TTLL6, TUBB6, TUBE1, TUFM, TULP2, TUT4, TWF1, TXK, TXLNB, TXNDC2, TYROBP, TYW3, U2SURP, UBA3, UBA6, UBA7, UBALD2, UBASH3A, UBE2J2, UBE2K, UBE2L3, UBE2M, UBE2Q2, UBE2S, UBFD1, UBN1, UCK2, UCN3, UEVLD, UFL1, UNC119, UNC45A, UPF3A, USB1, USH1G, USO1, USP10, USP33, USP43, UTP11, UTP3, UTRN, UTS2, VAPA, VASP, VDR, VEZF1, VIPR1, VMA12, VPS26C, VPS37C, VPS45, VPS72, VSIG2, VSTM5, VSX1, VTN, WASF1, WDR19, WDR26, WDR59, WDR5B, WDR62, WDR64, WDR74, WDR76, WDR93, WFDC13, WFIKKN1, WIF1, WIPF2, WNT2B, WNT5B, WRAP53, WRAP73, WWOX, WWP2, WWTR1, XAF1, XKR7, YBEY, YDJC, YIPF1, YWHAE, YWHAG, ZACN, ZBTB35, ZBTB44, ZBTB46, ZBTB47, ZBTB48, ZBTB7B, ZC3H12D, ZC3H4, ZCCHC14, ZDHHC1, ZDHHC13, ZDHHC3, ZDHHC4, ZFP1, ZMPSTE24, ZMYND12, ZMYND15, ZNF19, ZNF23, ZNF296, ZNF335, ZNF382, ZNF385A, ZNF469, ZNF48, ZNF526, ZNF536, ZNF541, ZNF574, ZNF582, ZNF592, ZNF629, ZNF646, ZNF653, ZNF654, ZNF668, ZNF740, ZNHIT1, ZNRF1, ZPBP2, ZSCAN21, ZSWIM5, ZSWIM7, ZUP1, ZZEF1, ZZZ3
Column: 12711_2018_391_MOESM3_ESM.xlsx-Table_S13-Unnamed_2

Genes (363): AARS2, ABCG4, ACAN, ACD, ACO1, ACSS2, ADPRS, AIFM1, AIFM2, AIRE, AIRIM, ALB, ALDH18A1, AMTN, ANKRD34C, ANXA9, APOA4, APOBR, ARHGDIG, ARL11, ASB10, ASB11, ASB9, ASPA, ATF4, ATP6AP2, ATP6V1E1, ATRAID, ATXN7L2, AXIN1, BANF1, BCAT2, BCL6B, BCORL1, BNC1, BRPF3, BSPH1, C11orf24, C11orf68, C15orf62, C16orf86, C1orf115, C1orf54, C2CD2L, C5AR1, C5AR2, CA7, CABP4, CAMKK1, CAPRIN1, CASD1, CATSPER1, CBLC, CCDC149, CCDC15, CCDC38, CCDC77, CCL22, CD3D, CDH16, CDHR1, CDPF1, CELSR2, CENPQ, CHRNA6, CIART, CIMIP5, CLCA2, CLDN19, CLIP3, CLP1, CLPTM1, CNGB1, CNOT8, CPA4, CPA5, CPNE7, CRYGB, CSF1, CST6, CSTA, CUL4B, CX3CL1, DCLRE1A, DEFB113, DENND10, DHX34, DIO1, DLST, DNASE2B, DNTT, DOK4, DPH2, DRAP1, DRC11L, DRC5, DTX1, DUSP21, DUSP23, DVL2, DYDC2, DYNLT5, ECEL1, EEIG2, EFCAB8, EHBP1L1, ELAPOR1, ELF4, ELOVL3, EMP3, EPRS1, ESF1, ETV2, EWSR1, EXOC3L1, EXOSC1, FAF2, FAM3B, FAM89B, FANCA, FCER1G, FGF8, FKBP3, FLAD1, FNDC4, FOSL1, FOXJ2, FOXN1, FREY1, FXYD7, GAL, GALNT15, GBF1, GBX1, GCAT, GCKR, GDAP1L1, GFY, GHITM, GHRH, GM2A, GMPPA, GP2, GPHA2, GPR15LG, GPX3, GPX7, GRAMD2A, GRK2, GUCA1B, GUCA2B, H1-0, H2BC21, HAMP, HAUS5, HCST, HECTD3, HENMT1, HINFP, HIPK4, HNRNPM, HSD17B14, HSD3B7, HYPK, IFI35, IFIT1, IFT20, IGSF5, IGSF8, IL17C, IL19, IL20, IL20RA, IL22RA2, IL2RG, ILF3, IPO13, ITGB1BP1, ITIH5, IZUMO1, KCNJ9, KCNK17, KCNK7, KERA, KLHDC7B, KLHL34, KMT5B, KNSTRN, KRI1, KRT14, KRT25, KRT26, KRT35, KRT9, KRTDAP, LIG4, LRIT2, LSM12, LTBP4, LYPD3, MAJIN, MAMSTR, MAOA, MAP3K10, MCAT, MDK, MEIS3, METTL25B, MIEF1, MIEN1, MIER1, MMUT, MPC1L, MRPS21, MSRB1, MTCH2, MTERF1, MYBPHL, NCBP3, NDUFA12, NDUFB4, NKG7, NOLC1, NOTO, NPAS1, NR1I3, NT5C1A, NUBP2, OPN1SW, OR11L1, OR4Q2, OR6P1, OR6Y1, OR9A4, OST4, PAFAH1B2, PARP14, PCGF1, PCP4L1, PDIA2, PDP2, PEAR1, PEX16, PGAM1, PHKG1, PHLDB2, PIGR, PITPNM1, PITX3, PLA2G4D, PLEKHA4, PLTP, PMP2, POGLUT3, PPFIA3, PPFIA4, PPM1N, PPP1R15A, PPRC1, PRADC1, PRAM1, PRF1, PRSS56, PSMA5, PSMB2, PSME3IP1, PSRC1, RAB29, RAD51AP2, RAD9B, RASGRP2, RASIP1, RBM22, RBM42, RBP4, RCSD1, REPS1, RETREG2, RNF103, RNF115, RNMT, RPS6KL1, RRAD, RRAS, RSPO1, S100A6, SCN4B, SELENBP1, SFXN4, SHKBP1, SIRAL2, SIX1, SLC12A4, SLC13A2, SLC41A1, SMIM23, SMYD5, SNX12, SOD3, SORT1, SOST, SPC24, SPTBN4, SRRM3, SSX2IP, STAT5A, STK36, SUN5, SYPL2, SYT3, TBC1D10C, TBC1D23, TEKT2, TFAP2E, TFF1, TFF2, TFF3, TIMM50, TLX2, TMEM138, TMEM143, TMEM183A, TMEM45B, TMPRSS13, TMPRSS4, TNFAIP1, TOMM22, TPGS1, TRAPPC2L, TRAPPC5, TREML1, TRIOBP, TSPO, TTC4, TTC9B, TTPAL, TXN2, UBE2C, UBTD1, UCN, UNC119, UPK3A, UQCC6, UQCRQ, USF2, VAMP5, VAT1, VPS72, WBP1, WFIKKN1, WIPF2, WWC1, XK, YBEY, YBX1, YIF1B, YIPF1, ZC3H18, ZDHHC21, ZDHHC5, ZDHHC7, ZNF174, ZNF408
Column: 12711_2018_391_MOESM3_ESM.xlsx-Table_S15-Table_S15_Presence_of_intergenic_lncRNAs_both_in_sheep_and_human_in_regions_of_conserved_synteny

Genes (365): AARS2, ABCF2, ABCG4, ABHD10, ABHD13, ABRACL, ADAMTS14, ADPRS, AFP, AGBL2, AHCYL1, AIFM1, AIRIM, AKAP9, AMBN, AMDHD1, ANKRD13D, ANKRD2, APOA2, APOC3, ASB10, ASB11, ASIC4, ATF4, ATP1A2, ATP6V0B, ATXN7L2, AXIN1, B4GALNT3, BATF2, BCAM, BCL2L13, BPIFB2, BPNT1, C11orf24, C11orf68, C19orf81, C1orf216, C21orf58, C3AR1, C5AR2, CAD, CAMKK1, CARNS1, CATSPER1, CCDC102A, CCDC136, CCDC149, CCL17, CCNP, CCT7, CD3G, CDC34, CDC6, CDCA8, CDH16, CDHR1, CDK2AP2, CDKN2D, CELSR2, CENPQ, CER1, CHCHD2, CHRM4, CHRND, CIAO2B, CIART, CLCA1, CLDN19, CLEC5A, COL8A2, COX6B1, CPA1, CPA5, CPSF3, CRYGA, CST6, CX3CL1, CXorf38, CYB561D1, CYBA, CYBB, DCTN4, DEFB110, DHX34, DIO1, DLL3, DMKN, DPEP1, DPEP3, DPH2, DPH3, DQX1, DRAP1, DRC11L, DUSP3, E2F4, EBPL, EHBP1L1, ELF4, ELOVL3, ELSPBP1, EMILIN1, ETV2, EXOSC1, EXPH5, F2, FABP9, FANCM, FBXW11, FCAMR, FCER2, FCRL6, FITM2, FOXN1, FOXO4, FOXRED2, FUT1, FXYD5, G6PC3, GAL3ST3, GALR3, GAS2L1, GBF1, GCAT, GCKR, GEMIN5, GFOD2, GLYATL3, GPR15LG, GRB7, GSS, GUCA2A, H1-0, H2AC20, HAMP, HAPLN3, HENMT1, HGD, HINFP, HPCAL4, HRC, HSD17B14, HSPB1, HSPBAP1, IFIT5, IFNGR1, IFT25, IGFALS, IGSF8, IKBIP, IL10RA, IL17C, IL20, IL22RA2, IL24, IL27, INSL5, ITIH2, IVD, IZUMO1, JOSD1, KANK2, KCNK16, KCNK6, KCNK7, KDM6A, KIAA0513, KRT14, KRT16, KRT26, KRT27, KRT36, LARGE2, LEAP2, LENEP, LGI2, LIM2, LPAR3, LRIT1, LRIT2, LRP5, LRRC71, LTBP4, LUM, MAG, MAJIN, MANBAL, MAOB, MAP3K11, MC5R, MCTS1, MED12, MED19, MEIS3, METTL26, MFAP1, MINDY1, MIX23, MOGS, MPC1L, MPV17, MPZ, MPZL1, MRPL24, MRPL28, MRPS10, MRPS21, MTARC2, MX2, MYBPHL, MYOG, NAT10, NDUFAF5, NFKB2, NFRKB, NHLRC2, NIT2, NLRX1, NOLC1, NPM3, NR2C1, NUMBL, OPALIN, OR10X1, OR4K14, OR6P1, P2RX1, P3H1, PABPN1L, PARD6A, PARS2, PCIF1, PCP4, PCP4L1, PDE6C, PDIA2, PDP2, PEX16, PFKL, PGF, PHF23, PHLDB3, PIGA, PIGS, PIP5K1A, PITX3, PKDREJ, PKM, PLA2G4F, PLEKHA4, PM20D1, PNPLA1, POLDIP2, POLR3C, PPFIA4, PPP1R15A, PPTC7, PRADC1, PRAM1, PRDX3, PRPF3, PRPF38B, PRSS56, PRX, PRXL2A, PSMA5, PSMB2, PSMB4, PSRC1, PYGM, QTRT1, RAB33A, RARS1, RASAL1, RASIP1, RBM42, RELB, RIGI, RMND5A, RND2, RNF181, RNF44, RPF1, RPL3L, RPS19BP1, RPS6KL1, RRAD, RSPRY1, S100A5, SCAF1, SCN2B, SCN4B, SERINC3, SFXN4, SGCE, SH3GL3, SHISAL2A, SHKBP1, SIDT2, SIRAL2, SIX4, SLC16A13, SLC17A7, SLC35D1, SLC36A3, SLC37A2, SLC41A1, SLC66A3, SLC8A2, SMC1B, SMPX, SMYD5, SORT1, SPATA31H1, SPATS1, SPIRE2, SPMIP8, STAT3, STX1B, SUN5, SYCE3, SYNGR4, SYPL2, TCTN3, TDG, TESMIN, TFF1, TFF2, THAP1, THAP8, TLX2, TMED3, TMEM134, TMEM143, TMEM160, TMEM216, TMPRSS3, TNFAIP1, TNIP1, TNNC2, TREM2, TRIM58, TRPV3, TSGA10IP, TSPO, TTC9B, TTLL12, TTLL4, TULP2, TYROBP, TYSND1, UMOD, UNC119, UROD, VASP, VAT1, VAX2, VSNL1, ZDHHC16, ZDHHC5, ZFAND2B, ZFYVE19, ZNF414, ZNF597
Column: 12711_2018_391_MOESM3_ESM.xlsx-Table_S15-Unnamed_1

Genes (369): ABCB6, ABCF2, ABCG4, ABTB2, ADAMTSL3, ADCY10, ADGRG5, ADORA1, ADRB1, AFF4, AFM, AIFM1, AIP, AKT2, ALDOC, AMBRA1, AMIGO1, ANKRD54, ANXA6, AP1M2, APAF1, APOA1, ARHGEF11, ARL2, ARL2BP, ATP1A2, ATP1A4, ATP2A3, ATP6V0B, ATP6V1B1, ATXN7L2, AUP1, AXIN1, B4GALT2, BAHD1, BATF2, BID, BNIP5, BPIFB2, BPIFB6, BRCA1, C19orf84, C1GALT1C1, C1orf116, C1orf141, C1orf216, C1orf50, C2orf80, C6orf141, CABP2, CABP5, CACNA1I, CATSPER1, CATSPERG, CAVIN1, CBFA2T3, CCL17, CCNP, CCT7, CD22, CD8A, CDC5L, CDCA8, CDH16, CDHR1, CDHR2, CELSR2, CEP41, CES2, CFAP410, CFAP73, CFAP97D1, CHMP1A, CHPF, CHPF2, CHRND, CHRNG, CIAO2B, CIAPIN1, CIBAR2, CKAP5, CLASRP, CLCA4, CLEC4G, CLSPN, COA7, COL8A2, COQ8B, COX6B1, CPA1, CPSF7, CPT1A, CPT1B, CXorf38, CXorf65, CYB561D1, CYBA, CYP27A1, CYP51A1, DCN, DDX10, DEFB112, DHX34, DIPK2B, DLX6, DNAI4, DNM2, DOCK6, DPEP2, DQX1, DRAP1, DRC11L, DSCAM, DYNLT3, EIF2B2, EIF3D, EIF3M, ELMO3, ELOVL3, ENAM, ENKD1, ENTPD1, EPHA10, ETHE1, ETV2, FABP4, FAM162A, FAM187B, FBLL1, FBXO41, FCMR, FGD6, FGF21, FLNC, FNBP4, FNDC7, FOXJ3, FRA10AC1, FREM1, FUT1, GABARAP, GAL3ST3, GALR3, GBF1, GCAT, GLT8D2, GLYATL3, GNG5, GRK5, GTF3C2, GTPBP1, GZMM, H2AC21, HAGH, HAL, HDAC5, HDGF, HECA, HOGA1, IAH1, IARS2, IFNGR1, IFT25, IKZF3, IL24, IRF3, IZUMO1, JAML, KCNK7, KDELR1, KHK, KIF6, KIN, KPNA3, KPTN, KRT13, KRT16, KRT17, KRT27, KRT28, LARGE2, LGI2, LRFN3, LRIT1, LRIT2, LRP5, LRRC42, LTBP4, MAG, MAP3K11, MBTPS2, MC2R, MCOLN2, MCRIP2, MED14, MED19, MEIS3, MFGE8, MINAR1, MIS18BP1, MMS19, MNAT1, MPZ, MRPL22, MRPL28, MRPL53, MRPS21, MTARC1, MVD, MX1, MYBPHL, MYH7B, MYO1F, MYOG, NAA60, NDP, NDUFB10, NECAP1, NECTIN2, NFKB2, NHERF4, NINJ2, NLGN3, NLRX1, NUCB1, NUDT17, NUMBL, NUPR1, NUPR2, OGA, OLIG3, OPA3, OR10X1, OR10Z1, OR2W3, OR4K13, OXNAD1, P2RX1, P3H1, PARP6, PCNT, PCNX3, PDILT, PEG10, PGAP6, PGF, PHF21A, PIGA, PIGS, PIH1D1, PITX3, PKIG, PLEKHA4, PM20D1, POGZ, POLDIP2, PPIE, PPP1R14D, PPP1R15A, PPP6R3, PRADC1, PRDM10, PRDX3, PRPF3, PRPF38B, PRUNE1, PSD, PSMA5, PSMD4, PSRC1, R3HDML, RAB33A, RABL3, RANBP10, RARA, RASL10A, RGR, RIBC2, RND2, RNF170, ROCK2, RPRD2, RPS19BP1, RPS6KB2, RRAD, S100A4, SAR1A, SART1, SBSN, SCN2B, SCUBE1, SDHC, SEL1L2, SELENOV, SEPSECS, SERTAD1, SF1, SF3B2, SHANK1, SLAMF8, SLC16A11, SLC16A12, SLC26A9, SLC30A3, SLC36A2, SLC3A2, SLC49A4, SLC8A2, SMC1B, SMC6, SMIM3, SMIM35, SNX21, SORT1, SPATA31H1, SPATS1, SRC, SSH3, STK10, STRIP1, STX4, SYNGR4, SYPL2, TAGLN, TAGLN3, TAS2R38, TBATA, TCF25, TCTN1, TFF1, TLL2, TMEM150A, TMEM218, TMPRSS3, TMX2, TNFSF13B, TOMM40L, TOMM70, TOPORS, TRAPPC3, TREML2, TRERF1, TRPM4, TRPV1, TSGA10IP, TSPAN14, TTC22, TTC38, TTLL12, TULP2, UBASH3A, UBE4A, UNC119, UPK1A, VEGFD, VMA12, VPS39, WDR62, WDR76, YWHAG, ZBTB7B, ZC3H4, ZDHHC16, ZNF280C, ZNF319, ZNF335, ZNF414, ZNF512, ZSWIM5
Column: 12711_2018_391_MOESM3_ESM.xlsx-Table_S15-Unnamed_2

Genes (523): ABCG5, ACACB, ACAN, ACD, ACSS2, ADAD1, ADAR, ADGRG4, ADM2, ADPRS, ADRA2B, ADSS1, ALB, ALOXE3, AMBP, AMTN, ANKRD34C, ANKRD39, ANO8, ANXA13, APBB1, AQP1, ARHGDIG, ARID3C, ARMC6, ASCL5, ASMTL, ASPA, ATF4, ATP6V0B, ATP6V1E1, ATXN3, AXIN1, B3GAT3, B3GNT3, BANF1, BCAS2, BCAT2, BIK, BIRC3, BLOC1S4, BLTP1, BOLA1, BPIFC, BRAT1, BSPH1, BSPRY, C1QA, C1QC, C5, C5AR1, C5AR2, CA7, CA9, CACNA1S, CACNB1, CAMKK1, CARD9, CARMIL3, CATSPER1, CBLC, CCDC149, CCDC15, CCDC38, CCDC62, CCDC77, CCDC9, CCL22, CCM2, CCNT2, CDC42EP2, CDH16, CDK5RAP1, CDT1, CELSR2, CFP, CHMP7, CIART, CIRSR, CKAP2L, CLCA2, CLDND2, CLIP3, CLPTM1, CNTN2, COMMD7, CPNE7, CREB3L3, CROT, CRTC1, CSF1, CST6, CSTA, CUL4B, DCTN3, DENND4B, DHX34, DIO1, DMKN, DMTN, DNAAF11, DNAJA1, DNAJC4, DNAL4, DNASE2B, DNTTIP1, DOK2, DPH2, DPY19L3, DRAP1, DUSP22, DUSP23, DVL2, DYNC2LI1, DYNLT4, DYNLT5, EEIG2, EFNA1, EHBP1L1, EIF1, ELAPOR1, EMC6, EMP3, ENTPD3, EPRS1, EPYC, ERAS, ERICH5, ESRRG, EVX2, EXOC3L1, FAM184B, FAM3B, FAM43B, FAM89B, FANCA, FAP, FBXO43, FBXW11, FCER1G, FCGRT, FCHO1, FFAR2, FGA, FGB, FGF17, FHIP1B, FHIP2B, FHL3, FIBP, FKBP3, FLAD1, FOXA3, FOXN1, FRY, FTL, GAL, GALE, GALNT15, GCAT, GCK, GDAP1L1, GDF10, GDF2, GFY, GH1, GHRH, GKN2, GLIPR1L1, GLIPR2, GLT6D1, GNG3, GOLGB1, GORASP2, GP2, GPAT2, GPATCH1, GPHA2, GPT, GRINA, GRK2, GRP, GTSE1, GUCA2B, HAMP, HAPLN4, HAT1, HAUS5, HCRT, HCRTR2, HCST, HDAC6, HDHD3, HECTD3, HENMT1, HIPK4, HMG20B, HMGCL, HNRNPDL, HNRNPUL2, HOXD13, HOXD9, HPX, HR, HSD17B14, HSD3B7, HSH2D, HYPK, ICAM4, IFT20, IGSF5, IL17REL, IL19, IL20RA, IL22RA2, IL36B, ILF3, INAFM1, INSL3, INTU, IPO13, IQGAP3, IRF2BP1, ISCU, ITIH2, ITIH5, IZUMO1, JOSD2, JUP, KASH5, KCNH4, KCNK7, KDELR1, KDM6B, KERA, KIN, KISS1, KLHL26, KLHL36, KLHL38, KLK13, KRI1, KRT25, KRTDAP, LAMTOR2, LCN9, LNPK, LONP1, LPAR2, LPO, LRP10, LRRC3C, LSM12, LTBP4, LYG2, LYPD3, LYPD5, LYPLA2, MAF1, MAJIN, MAP3K6, MAP4K2, MCAT, MED27, MEIS3, MEN1, METAP1D, METTL25B, MEX3A, MFSD6L, MIEF1, MIEN1, MIGA2, MIOX, MITD1, MORN5, MPP3, MRPL30, MRPL50, MRPS21, MSRB1, MYBPHL, MYD88, MYL7, MYLK2, MYLK4, MYPOP, NANOS2, NCBP3, NDUFA12, NDUFA8, NDUFB4, NDUFS2, NEXN, NFATC4, NHLRC1, NIP7, NLRP13, NOP10, NPAS1, NPC1L1, NPL, NPM2, NR1I3, NT5C1A, NTNG2, NUBP2, NUDT18, OGN, OMD, ORAI1, OXA1L, P2RX4, P2RY8, P3H4, PABPN1, PAF1, PARP14, PCP4L1, PDIA2, PDP2, PEAR1, PHF19, PHGDH, PHKG1, PIN1, PITHD1, PITPNM1, PKNOX1, PLA2R1, PLEKHA4, PLEKHG2, PLTP, PMM1, PMPCA, POLA2, POLR3GL, PPFIA3, PPFIA4, PPP1R15B, PPP1R1B, PQBP1, PRDM12, PRKCG, PROCA1, PRPF3, PRPF4, PRRG3, PSMA5, PSMB11, PSMC6, PSME3IP1, PSRC1, PTAFR, PTGER2, PTGES3L, PTH2, PTPN20, RAB13, RAB25, RAB29, RAB8B, RABGGTA, RAMP2, RASGRP2, RAX, RBM43, RCSD1, REPS1, RIDA, RIN2, RIN3, RNF183, RNMT, ROM1, RPL26, RPL27, RPL35, RPL3L, RPP25L, RPS16, RPS19BP1, RPS27L, RRAD, RRAS, RSBN1L, RTCB, RUNDC1, S100A16, S100A2, S100A3, S100A6, S100PBP, S1PR4, SAP18, SART3, SCYL2, SEC11C, SELENBP1, SERAC1, SESN2, SETX, SF3B4, SGTA, SH2D3A, SH3GLB2, SHD, SHKBP1, SIRAL2, SIRT6, SLAIN2, SLC12A4, SLC13A2, SLC22A11, SLC24A4, SLC2A8, SLC35A2, SLC39A3, SLC39A4, SLC41A1, SLC5A5, SLC7A7, SLC9A2, SLC9A4, SMIM23, SMLR1, SMPD1, SOCS1, SOD3, SOHLH1, SORT1, SP9, SPC24, SPIB, SPTBN4, SRP72, SRRM3, SSR2, SSX2IP, ST6GALNAC6, STARD3, STK10, STMN4, STOML3, SULT4A1, SUMO3, SUN5, SUPT5H, SV2A, SYCP1, SYNGR4, SYTL1, TAGLN2, TBC1D23, TBL1X, TCAP, TEKT2, TFF1, TFF2, TFF3, TGM1, THEMIS2, TIMM8A, TINF2, TMEM127, TMEM138, TMEM143, TMEM183A, TMEM45B, TMIGD2, TNFAIP1, TNIP2, TOB2, TOMM22, TOR2A, TP53BP1, TPMT, TRAF1, TRAPPC2L, TRIM63, TRIM71, TSPO, TTC4, TTC9C, TTLL8, TTPAL, TUT1, TXN, TXN2, TXNDC16, UBE2C, UBQLN4, UBXN1, UNC119, UPK3A, USE1, USF2, VANGL1, VEGFB, VPS26B, VPS72, WDR31, WFIKKN1, WIPF2, WRAP53, XPO7, YBX1, YIF1B, YIPF1, YJEFN3, YJU2, ZBTB43, ZDHHC7, ZKSCAN4, ZNF174, ZNF214, ZNF593, ZNF618, ZNF697, ZPBP2, ZSCAN9, ZSWIM1, ZSWIM3
Column: 12711_2018_391_MOESM3_ESM.xlsx-Table_S16-Table_S16_Presence_of_intergenic_lncRNAs_both_in_goat_and_human_in_regions_of_conserved_synteny

Paper: PMC5926538 (part 3 of 5)
